Paper: PMC4673143
Source: Rummagene, which extracts columns of genes from supplementary tables. Genes are given as human symbols even where the study used another organism, and not in the table's order.

Column: oncotarget-06-22028-s003.xlsx-Variants_in_Lund_cohort-Unnamed_1
Caption: gene copy number status were also extracted (Figure 1 and Supplementary Figure S1 and **Supplementary Tables S2**)
Genes (13): APC, BRAF, GNAQ, GNAS, KIT, KRAS, MAP2K1, MET, NRAS, PIK3CA, PTEN, STK11, TP53

Column: oncotarget-06-22028-s003.xlsx-Variants_in_Seidel-Gene
Caption: gene copy number status were also extracted (Figure 1 and Supplementary Figure S1 and **Supplementary Tables S2**)
Genes (7): APC, KIT, KRAS, MET, PTEN, STK11, TP53
